Paper: PMC10864598
Source: Rummagene, which extracts columns of genes from supplementary tables. Genes are given as human symbols even where the study used another organism, and not in the table's order.

Column: fcell-11-1330049.nxml-TABLE_1-Markers
Genes (6): ARG1, RPL13A, TBX21, GAPDH, GATA3, FOXP3

Column: fcell-11-1330049.nxml-TABLE_3-Cytokine
Genes (8): CCL2, IL13, IL10, IL15, IL17A, CXCL10, IL4, IL6
